Paper: PMC13545357
Gene lists read by software from the paper's tables and supplementary files (Rummagene). Names were converted to human gene symbols, whatever the organism studied; row order is not kept.

Column: mmc2.xlsx-calculation_out_Adjust_clinvar-Unnamed_6
Genes (157): TRPM1 TRIP12 TSC2 USH2A PIK3CD BRCA2 AP4B1 ADGRV1 SCN1A DBT XPC EYA1 DNHD1 PMS2 DEPDC5 TTC21B POLH ASNS MYH11 ALDH3A2 FKRP STK11 PPT1 SGCA RAPSN PEX10 ANO5 DGAT1 CACNA1F SPG11 PDE6B B4GALT7 LDLR KMT2D IFT122 PLEKHG5 DOCK6 TP53 FANCD2 NEB POMGNT1 NPR2 SBF1 GATA2 BARD1 SCN5A CEP290 PTCH1 FANCA TBC1D20 DICER1 DLD AHI1 CACNA1A FTSJ1 SLC7A7 FH IFT80 CHRNB1 CUL7 PAX6 WDR11 VPS13B SCAF4 CNGB3 NBAS SERPING1 GLDC WDFY3 KCNQ1 TUBGCP6 RYR1 UNC13D NAGS CFTR AGL POLR3A MKS1 DMD SKIC3 THOC6 LAMA2 DGKE KRT14 COL1A1 NPC1 TTN WNT10A MAGI2 KCNQ2 ABCA4 RELA MSH2 CHKB CHM IDUA CTNNB1 DCHS1 ATM EVC2 APC NAA15 POGZ RPE65 AIP MLH1 SYNGAP1 SLC26A4 FANCG PNKP WDR81 PIEZO1 INTS1 MED17 ATRX ENG MEIS2 SMARCE1 PKD1 ATP6V1B1 ASL JAG1 DNAI2 CLCN2 CACNA1S BRCA1 NF1 ATP7B SMAD3 GFPT1 MYO7A PHKA1 PAH INPP5E STRC NSDHL RTEL1 AP5Z1 SDHA SLC2A1 GALNS LZTR1 DCX IGHMBP2 ROBO1 PIGQ SDHB NIPBL PTEN VPS13A OCA2 LRPPRC SETD5 GLB1 TSC1 DNM1L DNAH11
